Gene lists read by software from the paper's tables and supplementary files (Rummagene). Names were converted to human gene symbols, whatever the organism studied; row order is not kept.

Genes (567): A1BG, ABCA5, ABCB1, ACAP2, ACOT11, ACTR2, ADAM28, ADAR, ADHFE1, ADNP, AFAP1L2, AFF1, AFTPH, AHR, ALDH1A1, AMN1, AMOT, ANKAR, ANKRD12, AP1B1, APBB1IP, APH1B, APOBEC3G, APP, APPBP2, APPL1, ARGLU1, ARHGAP25, ARHGEF2, ARID4B, ARID5B, ARIH1, ARRDC2, ASGR1, ATF7IP, ATG16L2, ATM, ATOSA, ATP13A3, ATP6V1H, ATXN2, BANK1, BAZ2B, BCL11A, BLTP2, BNIP3L, BPTF, BRD10, BTG1, BTG2, BTN3A2, C1RL, CALCRL, CARD8, CAVIN1, CAVIN2, CCDC144A, CCDC186, CCNG2, CCNH, CD109, CD164, CD300LF, CD38, CD44, CD46, CD53, CD69, CD79B, CDC42, CDC42BPA, CDK12, CDK13, CDK19, CDKN1B, CEACAM4, CELF2, CENPC, CEP126, CEP135, CEP192, CEP44, CEP89, CEP97, CERT1, CFH, CFLAR, CHD2, CHM, CHRFAM7A, CILK1, CIRBP, CLCN6, CLEC7A, CLINT1, CLK4, CLSTN1, CMIP, CNEP1R1, CNOT1, CNST, COG2, COG5, COL5A1, COL6A2, COPA, COPB1, CPNE1, CRAMP1, CREB1, CREBBP, CRYBG1, CSRNP1, CSTF1, CTNNB1, CTSS, CYLD, DAPK1, DBT, DCAF16, DCAF7, DDX17, DDX3X, DDX5, DDX6, DGKZ, DIAPH1, DIAPH2, DIP2A, DIP2B, DLGAP2, DMXL1, DOCK8, DPEP1, DSG2, DUSP1, DYNC1H1, DYNC1I2, DYTN, EFL1, EHMT1, ELF2, ELK3, ELMO1, EMCN, EPB41L2, EPC1, EPSTI1, ERAP1, ERG, ERICH1, ETS2, ETV6, EVI2B, EXOC7, EXT2, F11R, FAM13B, FAM241A, FAM43A, FAM8A1, FBXL20, FBXL3, FCMR, FGD5, FGFR1OP2, FGGY, FILIP1L, FLI1, FLNB, FNBP1, FOSB, FOXO1, FOXP1, FXR2, FYB1, GALNT7, GAPT, GASK1B, GATA2, GBP4, GCNT1, GFI1, GIMAP1, GIMAP7, GIMAP8, GLMP, GLS, GNA12, GNA13, GNAI1, GNAQ, GNG11, GPBP1, GRAP, GRIPAP1, GRK2, GSTM2, GTF2I, GUCY1A1, H3-3B, HBP1, HERC2, HHEX, HIF1A, HIF3A, HLA-E, HLF, HMGA2, HMGCL, HNRNPH1, HNRNPUL2, HOXA3, HOXB6, HOXB7, HSDL1, HUWE1, HYOU1, IDS, IFIT1, IGF2BP2, IGFLR1, IKZF1, IL16, IL3RA, ILRUN, INPP4B, INPP5D, INSIG2, INTS10, IP6K2, IPO8, IREB2, ITGA4, ITGA6, ITM2B, ITPKB, JAK1, JARID2, JMJD1C, JUN, JUND, JUP, KDM3B, KDM4B, KDM5B, KDM6B, KIAA0040, KIDINS220, KIN, KIT, KLF13, KLF6, KLHDC8B, KLHL24, LARP4B, LCMT1, LEPROT, LIG4, LIMCH1, LIMS1, LPIN1, LPP, LRBA, LRCH3, LRP10, LRP6, LRRFIP1, LY75, LYN, MACF1, MAGEF1, MAML3, MAN1A1, MAN2A2, MAN2C1, MAP3K11, MAP3K3, MAP3K8, MAPK14, MAPK7, MARCHF7, MARCHF8, MARCKS, MARF1, MAST4, MBNL1, MBNL2, MBP, MCTP1, MECOM, MED1, MEF2C, MEIS1, MICAL1, MLLT3, MMP24OS, MMRN1, MPL, MPZL1, MRPL10, MRPL16, MSI2, MSRB3, MTIF2, MVP, MX1, MXD4, MXI1, MYCBP2, MYCT1, MYH9, N4BP2L1, N4BP2L2, NAA16, NABP1, NCKAP1L, NCOA3, NCOA4, NCOR2, NEIL1, NEK9, NEU1, NFAT5, NFATC2, NFIB, NFKBIZ, NFX1, NHLRC3, NIPAL2, NIPBL, NKAIN2, NKX2-3, NLRP1, NMRK1, NPEPPS, NPR3, NRIP1, NUFIP2, NUMA1, NUP214, NYNRIN, OGA, OGT, OSGIN2, P2RX1, PABIR3, PACS1, PAFAH1B1, PAG1, PARP8, PBXIP1, PCF11, PCM1, PCNX1, PCYOX1L, PDCD11, PDE10A, PDE3B, PDE4DIP, PECAM1, PFKFB3, PHF11, PHF12, PHYKPL, PIK3CD, PIK3R4, PKD1, PKD2, PKN2, PLAGL1, PLCB1, PLCG2, PNISR, PNPLA7, PNRC1, POGZ, POLD4, POLL, PPIP5K2, PPM1A, PPM1K, PPP3CB, PRDM2, PREX2, PRKRIP1, PSAP, PTBP3, PTEN, PTGR3, PTK2, PTPRC, QSER1, R3HDM2, RAB21, RAB37, RAB3GAP1, RAB3IP, RABGAP1, RANBP2, RAPGEF2, RASD1, RBBP5, RBBP6, RBL2, RBM25, RBM33, RBPJ, RCSD1, REP15, REST, REV3L, RFX5, RGL2, RIC1, RIGI, RIPOR1, RLIM, RNF144B, RNF213, RNPC3, RO60, ROCK2, RPRD1B, RREB1, RSRP1, RTKN, SAFB, SAMD9, SAT1, SCAI, SCARF1, SCML1, SENP6, SENP7, SERINC2, SERINC3, SERPING1, SETBP1, SF3B1, SFT2D2, SGSH, SH3TC1, SIPA1L3, SKI, SLC25A16, SLC35A3, SLC38A9, SMAD2, SMARCA2, SMARCC2, SMG5, SNAPC3, SNRNP200, SNX13, SON, SOX18, SP1, SP100, SP3, SPATA20, SPN, SPOP, SPRED2, SPTAN1, SPTBN1, SPTLC2, SRSF5, SSBP2, STAT5B, STIM1, SUPT6H, SYNE3, TADA3, TAF1D, TBKBP1, TCEANC2, TCF7L2, TCP11L2, TCTA, TENT4A, TET2, TFEC, TFPI, THOC2, TIA1, TIAM2, TIE1, TIPE1, TM9SF3, TMBIM6, TMED10, TMED5, TMEM163, TMEM167B, TMEM243, TMEM59, TNFRSF10D, TNFRSF1A, TNFRSF25, TNFSF10, TNKS, TNRC18, TNRC6B, TOP2B, TOPORS, TP53I3, TRANK1, TRAPPC11, TRIM21, TRIM22, TRIM33, TRIM38, TSLIG1, TSPO, TUG1, TXLNA, TXNIP, UBE2H, UBN2, UBR2, UBR5, USE1, USP11, USP34, USP38, USP9X, USP9Y, UTRN, VAV3, VIM, VPS28, VPS36, WASF2, WDFY1, WHR1, WNK1, WSB1, WWP1, XRN1, YIPF4, YME1L1, YPEL1, YPEL3, YPEL5, ZC3H6, ZFAND2B, ZFHX3, ZFP36, ZFP90, ZFPM2, ZFR, ZIK1, ZKSCAN1, ZMYND8, ZNF100, ZNF266, ZNF292, ZNF429, ZNF445, ZNF507, ZNF528, ZNF577, ZNF594, ZNF670, ZNF880, ZNF91
Column: NIHMS2120075-supplement-8.xlsx-module5-gene_id

Genes (573): A1BG, ABCA5, ABCB1, ACAP2, ACOT11, ACTR2, ADAM28, ADAR, ADHFE1, ADNP, AFAP1L2, AFF1, AFTPH, AHR, ALDH1A1, AMN1, AMOT, ANKAR, ANKRD12, AP1B1, APBB1IP, APH1B, APOBEC3G, APP, APPBP2, APPL1, ARGLU1, ARHGAP25, ARHGEF2, ARID4B, ARID5B, ARIH1, ARRDC2, ASGR1, ATF7IP, ATG16L2, ATM, ATOSA, ATP13A3, ATP6V1H, ATXN2, BANK1, BAZ2B, BCL11A, BLTP2, BNIP3L, BPTF, BRD10, BTG1, BTG2, BTN3A2, C1RL, CALCRL, CARD8, CAVIN1, CAVIN2, CCDC144A, CCDC186, CCNG2, CCNH, CD109, CD164, CD300LF, CD38, CD44, CD46, CD53, CD69, CD79B, CDC42, CDC42BPA, CDK12, CDK13, CDK19, CDKN1B, CEACAM4, CELF2, CENPC, CEP126, CEP135, CEP192, CEP44, CEP89, CEP97, CERT1, CFH, CFLAR, CHD2, CHM, CHRFAM7A, CILK1, CIRBP, CLCN6, CLEC7A, CLINT1, CLK4, CLSTN1, CMIP, CNEP1R1, CNOT1, CNST, COG2, COG5, COL5A1, COL6A2, COPA, COPB1, CPNE1, CRAMP1, CREB1, CREBBP, CRYBG1, CSRNP1, CSTF1, CTNNB1, CTSS, CYLD, DAPK1, DBT, DCAF16, DCAF7, DDX17, DDX3X, DDX5, DDX6, DGKZ, DIAPH1, DIAPH2, DIP2A, DIP2B, DLGAP2, DMXL1, DOCK8, DPEP1, DSG2, DUSP1, DYNC1H1, DYNC1I2, DYTN, EFL1, EHMT1, ELF2, ELK3, ELMO1, EMCN, EPB41L2, EPC1, EPSTI1, ERAP1, ERG, ERICH1, ETS2, ETV6, EVI2B, EXOC7, EXT2, F11R, FAM13B, FAM241A, FAM43A, FAM8A1, FBXL20, FBXL3, FCMR, FGD5, FGFR1OP2, FGGY, FILIP1L, FLI1, FLNB, FNBP1, FOSB, FOXO1, FOXP1, FXR2, FYB1, GALNT7, GAPT, GASK1B, GATA2, GBP4, GCNT1, GFI1, GIMAP1, GIMAP7, GIMAP8, GLMP, GLS, GNA12, GNA13, GNAI1, GNAQ, GNG11, GPBP1, GRAP, GRIPAP1, GRK2, GSTM2, GTF2I, GUCY1A1, H3-3B, HBP1, HERC2, HHEX, HIF1A, HIF3A, HLA-E, HLF, HMGA2, HMGCL, HNRNPH1, HNRNPUL2, HOXA3, HOXB6, HOXB7, HSDL1, HUWE1, HYOU1, IDS, IFIT1, IGF2BP2, IGFLR1, IKZF1, IL16, IL3RA, ILRUN, INPP4B, INPP5D, INSIG2, INTS10, IP6K2, IPO8, IREB2, ITGA4, ITGA6, ITM2B, ITPKB, JAK1, JARID2, JMJD1C, JUN, JUND, JUP, KDM3B, KDM4B, KDM5B, KDM6B, KIAA0040, KIDINS220, KIN, KIT, KLF13, KLF6, KLHDC8B, KLHL24, LARP4B, LCMT1, LEPROT, LIG4, LIMCH1, LIMS1, LPIN1, LPP, LRBA, LRCH3, LRP10, LRP6, LRRFIP1, LY75, LYN, MACF1, MAGEF1, MAML3, MAN1A1, MAN2A2, MAN2C1, MAP3K11, MAP3K3, MAP3K8, MAPK14, MAPK7, MARCHF7, MARCHF8, MARCKS, MARF1, MAST4, MBNL1, MBNL2, MBP, MCTP1, MECOM, MED1, MEF2C, MEIS1, MICAL1, MLLT3, MMP24OS, MMRN1, MPL, MPZL1, MRPL10, MRPL16, MSI2, MSRB3, MT-CO1, MT-ND2, MT-ND4, MT-ND4L, MT-ND5, MT-ND6, MTIF2, MVP, MX1, MXD4, MXI1, MYCBP2, MYCT1, MYH9, N4BP2L1, N4BP2L2, NAA16, NABP1, NCKAP1L, NCOA3, NCOA4, NCOR2, NEIL1, NEK9, NEU1, NFAT5, NFATC2, NFIB, NFKBIZ, NFX1, NHLRC3, NIPAL2, NIPBL, NKAIN2, NKX2-3, NLRP1, NMRK1, NPEPPS, NPR3, NRIP1, NUFIP2, NUMA1, NUP214, NYNRIN, OGA, OGT, OSGIN2, P2RX1, PABIR3, PACS1, PAFAH1B1, PAG1, PARP8, PBXIP1, PCF11, PCM1, PCNX1, PCYOX1L, PDCD11, PDE10A, PDE3B, PDE4DIP, PECAM1, PFKFB3, PHF11, PHF12, PHYKPL, PIK3CD, PIK3R4, PKD1, PKD2, PKN2, PLAGL1, PLCB1, PLCG2, PNISR, PNPLA7, PNRC1, POGZ, POLD4, POLL, PPIP5K2, PPM1A, PPM1K, PPP3CB, PRDM2, PREX2, PRKRIP1, PSAP, PTBP3, PTEN, PTGR3, PTK2, PTPRC, QSER1, R3HDM2, RAB21, RAB37, RAB3GAP1, RAB3IP, RABGAP1, RANBP2, RAPGEF2, RASD1, RBBP5, RBBP6, RBL2, RBM25, RBM33, RBPJ, RCSD1, REP15, REST, REV3L, RFX5, RGL2, RIC1, RIGI, RIPOR1, RLIM, RNF144B, RNF213, RNPC3, RO60, ROCK2, RPRD1B, RREB1, RSRP1, RTKN, SAFB, SAMD9, SAT1, SCAI, SCARF1, SCML1, SENP6, SENP7, SERINC2, SERINC3, SERPING1, SETBP1, SF3B1, SFT2D2, SGSH, SH3TC1, SIPA1L3, SKI, SLC25A16, SLC35A3, SLC38A9, SMAD2, SMARCA2, SMARCC2, SMG5, SNAPC3, SNRNP200, SNX13, SON, SOX18, SP1, SP100, SP3, SPATA20, SPN, SPOP, SPRED2, SPTAN1, SPTBN1, SPTLC2, SRSF5, SSBP2, STAT5B, STIM1, SUPT6H, SYNE3, TADA3, TAF1D, TBKBP1, TCEANC2, TCF7L2, TCP11L2, TCTA, TENT4A, TET2, TFEC, TFPI, THOC2, TIA1, TIAM2, TIE1, TIPE1, TM9SF3, TMBIM6, TMED10, TMED5, TMEM163, TMEM167B, TMEM243, TMEM59, TNFRSF10D, TNFRSF1A, TNFRSF25, TNFSF10, TNKS, TNRC18, TNRC6B, TOP2B, TOPORS, TP53I3, TRANK1, TRAPPC11, TRIM21, TRIM22, TRIM33, TRIM38, TSLIG1, TSPO, TUG1, TXLNA, TXNIP, UBE2H, UBN2, UBR2, UBR5, USE1, USP11, USP34, USP38, USP9X, USP9Y, UTRN, VAV3, VIM, VPS28, VPS36, WASF2, WDFY1, WHR1, WNK1, WSB1, WWP1, XRN1, YIPF4, YME1L1, YPEL1, YPEL3, YPEL5, ZC3H6, ZFAND2B, ZFHX3, ZFP36, ZFP90, ZFPM2, ZFR, ZIK1, ZKSCAN1, ZMYND8, ZNF100, ZNF266, ZNF292, ZNF429, ZNF445, ZNF507, ZNF528, ZNF577, ZNF594, ZNF670, ZNF880, ZNF91
Column: NIHMS2120075-supplement-8.xlsx-module5-gene_short_name

Genes (414): ACBD7, ADD3, ADM5, AIDA, ANAPC15, ANG, ANLN, ANP32E, ANPEP, ARHGAP11A, ARHGAP19, ARHGAP33, ARHGEF39, ARL6IP1, ARRDC4, ASPM, ATPAF1, ATRIP, AURKA, AURKB, BIRC5, BORA, BRD3, BRD8, BTN2A2, BUB1, BUB1B, BUB3, C17orf75, C18orf54, C21orf58, C2orf69, CACNB2, CALM2, CCDC150, CCDC18, CCDC77, CCDC82, CCDC88A, CCNA2, CCNB1, CCNB2, CCNF, CDADC1, CDC20, CDC25B, CDC25C, CDC27, CDC42EP4, CDC73, CDCA2, CDCA3, CDCA8, CDHR3, CDK1, CDK16, CDK5RAP2, CDKN2C, CDKN2D, CDKN3, CDYL, CENPA, CENPE, CENPF, CENPI, CENPL, CENPT, CEP295, CEP41, CEP55, CFAP119, CIP2A, CIT, CIZ1, CKAP2, CKAP2L, CKAP5, CKS2, CLEC12A, CMC2, CMKLR1, CMTR1, CNTRL, COPG2, COQ2, CORT, COX17, CTCF, CYTH2, DARS2, DBF4, DCAF15, DCLRE1C, DCTN3, DEPDC1, DEPDC1B, DLGAP5, DNAAF11, DNAJB1, DNAJC8, E2F2, E2F7, E2F8, ECT2, EEF1AKMT2, ELMOD3, EMC9, ENPP1, ENTPD4, ERI2, ESPL1, EZR, FAM110A, FAR2, FBXL5, FBXO43, FBXO5, FER1L5, FOXM1, FXYD7, FZR1, G2E3, GABPB1, GBA1, GEN1, GLT8D1, GMEB1, GNA11, GNPTG, GOLGA8R, GOT1, GPANK1, GPSM2, GTF2A1, GTPBP2, GTSE1, GUCY1B1, H1-0, H1-1, H1-10, H1-2, H1-3, H1-4, H1-5, H2AC11, H2AC12, H2AC13, H2AC14, H2AC15, H2AC16, H2AC17, H2AC20, H2AC21, H2AC4, H2AC6, H2AC7, H2AC8, H2AJ, H2AX, H2AZ2, H2BC10, H2BC11, H2BC13, H2BC14, H2BC15, H2BC17, H2BC18, H2BC26, H2BC3, H2BC4, H2BC7, H2BC8, H2BC9, H3-7, H3C1, H3C10, H3C11, H3C12, H3C13, H3C2, H3C3, H3C4, H3C7, H3C8, H4C1, H4C13, H4C2, H4C3, H4C4, H4C5, H4C6, H4C8, H4C9, HAGH, HECA, HJURP, HMG20B, HMGB2, HMGB3, HMMR, HMSD, HNRNPA2B1, HNRNPDL, HP1BP3, HYLS1, IARS2, IFT122, IFT46, INCENP, INIP, IQGAP1, IQGAP3, ITGAE, IWS1, IZUMO1, JPT1, KCTD16, KCTD9, KDM1A, KDM5A, KIAA0586, KIAA1958, KIF11, KIF14, KIF15, KIF18A, KIF18B, KIF20A, KIF20B, KIF22, KIF23, KIF2C, KIF4A, KIF5B, KIFC1, KMT5A, KNL1, KNSTRN, KPNA2, KRI1, LIN54, LIN9, LMNB2, LOC124902392, LPAR4, MAN2A1, MAP4K4, MAP7D3, MDC1, MED21, MELK, MIS18BP1, MKI67, MS4A4A, MTFR2, MXD3, MYEF2, MZT1, N4BP2, NAV2, NBEAL1, NCAPD2, NCAPG, NCAPG2, NCAPH, NCBP3, NDC1, NDC80, NDE1, NDST2, NEIL3, NEK2, NEURL4, NHSL2, NNAT, NOD2, NOG, NOTCH2NLA, NTAN1, NUAK2, NUCKS1, NUF2, NUP188, NUP54, NUSAP1, ODF2, OIP5, OOEP, PABIR2, PARPBP, PBK, PCIF1, PHF7, PI4K2B, PIF1, PIMREG, PKN3, PKNOX1, PLEKHG3, PLEKHM3, PLIN3, PLK1, PLK4, PNRC2, POLH, POU2F1, PRC1, PRR11, PSMB4, PSRC1, PTTG1, RAB1A, RAB3B, RACGAP1, RAD21, RAD9B, RADX, RANGAP1, RBM23, RBMX, RDM1, REEP4, RGS9, RHNO1, RIC8B, RNASE4, RNF26, RNF5, RP2, RSRC1, RSRC2, RTKN2, RUMY2, RUMY4, RUVBL2, RYBP, SACK1D, SAFB2, SAPCD2, SARNP, SCLT1, SDR39U1, SEC22C, SGO1, SGO2, SH2D3C, SHCBP1, SIAH1, SIRT1, SKA1, SKA2, SKA3, SLC25A35, SLC2A5, SLC7A3, SMARCE1, SMC1B, SMG6, SNAPC1, SORT1, SP2, SPAG5, SPC24, SPC25, SPDL1, SRP54, STAG1, STEEP1, SUDS3, SUN2, SUPT3H, SVBP, TACC3, TADA2A, TET1, TFIP11, THOC5, TICRR, TJAP1, TLNRD1, TMED1, TMEM116, TNPO3, TOP2A, TPX2, TRDMT1, TRIM59, TROAP, TSNAXIP1, TTF1, TTK, TTL, TUBA1C, TUBB4B, TUBB6, UBALD2, UBB, UBC, UBE2C, UBE2S, UBN1, UNC13C, VEZF1, WASHC5, WDR62, WTAP, ZBED5, ZFP91, ZFYVE26, ZNF518A, ZNF524, ZNF551, ZNF727, ZNF850
Column: NIHMS2120075-supplement-8.xlsx-module6-gene_id

Genes (410): ACBD7, ADD3, ADM5, AIDA, ANAPC15, ANG, ANLN, ANP32E, ANPEP, ARHGAP11A, ARHGAP19, ARHGAP33, ARHGEF39, ARL6IP1, ARRDC4, ASPM, ATPAF1, ATRIP, AURKA, AURKB, BIRC5, BORA, BRD3, BRD8, BTN2A2, BUB1, BUB1B, BUB3, C17orf75, C18orf54, C21orf58, C2orf69, CACNB2, CALM2, CCDC150, CCDC18, CCDC77, CCDC82, CCDC88A, CCNA2, CCNB1, CCNB2, CCNF, CDADC1, CDC20, CDC25B, CDC25C, CDC27, CDC42EP4, CDC73, CDCA2, CDCA3, CDCA8, CDHR3, CDK1, CDK16, CDK5RAP2, CDKN2C, CDKN2D, CDKN3, CDYL, CENPA, CENPE, CENPF, CENPI, CENPL, CENPT, CEP295, CEP41, CEP55, CFAP119, CIP2A, CIT, CIZ1, CKAP2, CKAP2L, CKAP5, CKS2, CLEC12A, CLECL1, CMC2, CMKLR1, CMTR1, CNTRL, COPG2, COQ2, CORT, COX17, CTCF, CYTH2, DARS2, DBF4, DCAF15, DCLRE1C, DCTN3, DEPDC1, DEPDC1B, DLGAP5, DNAAF11, DNAJB1, DNAJC8, E2F2, E2F7, E2F8, ECT2, EEF1AKMT2, ELMOD3, EMC9, ENPP1, ENTPD4, ERI2, ESPL1, EZR, FAM110A, FAR2, FBXL5, FBXO43, FBXO5, FER1L5, FOXM1, FXYD7, FZR1, G2E3, GABPB1, GBA1, GEN1, GLT8D1, GMEB1, GNA11, GNPTG, GOLGA8R, GOT1, GPANK1, GPSM2, GTF2A1, GTPBP2, GTSE1, GUCY1B1, H1-0, H1-1, H1-10, H1-2, H1-3, H1-4, H1-5, H2AC11, H2AC12, H2AC13, H2AC14, H2AC15, H2AC16, H2AC17, H2AC20, H2AC21, H2AC4, H2AC6, H2AC7, H2AC8, H2AJ, H2AX, H2AZ2, H2BC11, H2BC13, H2BC14, H2BC15, H2BC17, H2BC18, H2BC26, H2BC3, H2BC9, H3-7, H3C1, H3C10, H3C11, H3C12, H3C13, H3C2, H3C3, H3C4, H3C7, H3C8, H4C1, H4C13, H4C2, H4C3, H4C4, H4C5, H4C6, H4C8, H4C9, HAGH, HECA, HJURP, HMG20B, HMGB2, HMGB3, HMMR, HMSD, HNRNPA2B1, HNRNPDL, HP1BP3, HYLS1, IARS2, IFT122, IFT46, INCENP, INIP, IQGAP1, IQGAP3, ITGAE, IWS1, IZUMO1, JPT1, KCTD16, KCTD9, KDM1A, KDM5A, KIAA0586, KIAA1958, KIF11, KIF14, KIF15, KIF18A, KIF18B, KIF20A, KIF20B, KIF22, KIF23, KIF2C, KIF4A, KIF5B, KIFC1, KMT5A, KNL1, KNSTRN, KPNA2, KRI1, LIN54, LIN9, LMNB2, LPAR4, MAN2A1, MAP4K4, MAP7D3, MDC1, MED21, MELK, MIS18BP1, MKI67, MS4A4A, MTFR2, MXD3, MYEF2, MZT1, N4BP2, NAV2, NBEAL1, NCAPD2, NCAPG, NCAPG2, NCAPH, NCBP3, NDC1, NDC80, NDE1, NDST2, NEIL3, NEK2, NEURL4, NHSL2, NNAT, NOD2, NOG, NOTCH2NLA, NTAN1, NUAK2, NUCKS1, NUF2, NUP188, NUP54, NUSAP1, ODF2, OIP5, OOEP, PABIR2, PARPBP, PBK, PCIF1, PHF7, PI4K2B, PIF1, PIMREG, PKN3, PKNOX1, PLEKHG3, PLEKHM3, PLIN3, PLK1, PLK4, PNRC2, POLH, POU2F1, PRC1, PRR11, PSMB4, PSRC1, PTTG1, RAB1A, RAB3B, RACGAP1, RAD21, RAD9B, RADX, RANGAP1, RBM23, RBMX, RDM1, REEP4, RGS9, RHNO1, RIC8B, RNASE4, RNF26, RNF5, RP2, RSRC1, RSRC2, RTKN2, RUMY2, RUMY4, RUVBL2, RYBP, SACK1D, SAFB2, SAPCD2, SARNP, SCLT1, SDR39U1, SEC22C, SGO1, SGO2, SH2D3C, SHCBP1, SIAH1, SIRT1, SKA1, SKA2, SKA3, SLC25A35, SLC2A5, SLC7A3, SMARCE1, SMC1B, SMG6, SNAPC1, SORT1, SP2, SPAG5, SPC24, SPC25, SPDL1, SRP54, STAG1, STEEP1, SUDS3, SUN2, SUPT3H, SVBP, TACC3, TADA2A, TET1, TFIP11, THOC5, TICRR, TJAP1, TLNRD1, TMED1, TMEM116, TNPO3, TOP2A, TPX2, TRDMT1, TRIM59, TROAP, TSNAXIP1, TTF1, TTK, TTL, TUBA1C, TUBB4B, TUBB6, UBALD2, UBB, UBC, UBE2C, UBE2S, UBN1, UNC13C, VEZF1, WASHC5, WDR62, WTAP, ZBED5, ZFP91, ZFYVE26, ZNF518A, ZNF524, ZNF551, ZNF727, ZNF850
Column: NIHMS2120075-supplement-8.xlsx-module6-gene_short_name

Genes (100): ACKR1, ADD2, ADORA2B, AHSP, AKR1C1, ALAS2, ANK1, APOC1, APOE, BBC3, BCL2L2, BLVRB, C8orf88, CA2, CDH1, CNR2, CNRIP1, COCH, CTSE, CXADR, DAG1, DMPK, DMTN, DNAJA4, DPCD, EPOR, FAM178B, FHDC1, FKBPL, FN3K, FOXH1, GAL, GRTP1, GYPE, HBB, HBD, HBG1, HBG2, HDC, HES6, ICAM5, KCNH2, KCNQ4, KEL, KLF1, KREMEN1, KRT13, LEF1, LPCAT3, MANEAL, MAOA, MFSD2B, MITF, MPC2, MYH10, MYL4, MYLK3, NECAB1, NECTIN1, NMU, NXF3, OAT, PCK1, PDE3A, PKLR, PLAAT5, PLD1, PLPPR3, PNMT, PRG2, PRKAR2B, PRSS8, PTH2R, QNG1, RCL1, RFESD, RHAG, S100A6, SELENBP1, SLC10A4, SNTA1, SPDYE9, SPHK1, SPTA1, SPTB, SPTBN2, ST8SIA1, STRADB, TFR2, TFRC, TGFBR3L, TMOD1, TRIB2, TRIM29, TUBAL3, UBASH3A, UBXN10, WSCD2, XK, YPEL4
Column: NIHMS2120075-supplement-8.xlsx-module7-gene_id; NIHMS2120075-supplement-8.xlsx-module7-gene_short_name

Genes (103): AHNAK, ATG4D, ATOH8, BOLA2B, CASP8, CCDC8, CFD, CLMB, CLUH, CPQ, CRISPLD1, CTF1, CTNNBIP1, DACH1, DDIT4, DPH7, DYNC1LI2, EIF2D, ELK1, ELN, ETV5, EXOC8, FAM162B, FAM184A, FBLN5, FBXO17, FKBP10, FKBP2, GABRD, GALK1, GAREM2, GNG2, GPATCH8, H2BC21, HVCN1, ID2, IER5, IL11RA, INF2, KANSL2, LITAF, LRP1, MAGI2, MAIP1, MAP1B, MARVELD1, MFAP2, MFAP4, MMP23B, MXRA7, NADK2, NDFIP1, NDUFS1, NEDD4L, NLGN4Y, NRF1, NT5DC1, PDCD10, PDIK1L, PGAP6, PGRMC2, PIAS4, PIH1D2, PKIG, PKP4, PLEKHA2, PLXDC2, PMP22, PTBP2, PTGR1, PTK7, PTPN1, PTPN13, PTPRM, PTPRN2, PUS7L, QPRT, RAP2B, RARRES2, RFX2, RMDN3, RNF113A, RNF141, ROBO2, SDC4, SETD6, SLC16A9, SLC25A32, SLC27A3, SLC35B2, SMO, SNX24, SPAG16, SYTL2, TCTN1, TMEM98, TSPAN3, TSPOAP1, TTC3, TUSC3, VRK3, ZDHHC14, ZNF595
Column: NIHMS2120075-supplement-8.xlsx-module8-gene_id

Genes (104): AHNAK, ATG4D, ATOH8, BOLA2B, CASP8, CCDC8, CFD, CLMB, CLUH, CPQ, CRISPLD1, CTF1, CTNNBIP1, DACH1, DDIT4, DPH7, DYNC1LI2, EIF2D, ELK1, ELN, ETV5, EXOC8, FAM162B, FAM184A, FBLN5, FBXO17, FKBP10, FKBP2, GABRD, GALK1, GAREM2, GNG2, GPATCH8, H2BC21, HVCN1, ID2, IER5, IL11RA, INF2, KANSL2, LITAF, LRP1, MAGI2, MAIP1, MAP1B, MARVELD1, MFAP2, MFAP4, MMP23B, MXRA7, NADK2, NBL1, NDFIP1, NDUFS1, NEDD4L, NLGN4Y, NRF1, NT5DC1, PDCD10, PDIK1L, PGAP6, PGRMC2, PIAS4, PIH1D2, PKIG, PKP4, PLEKHA2, PLXDC2, PMP22, PTBP2, PTGR1, PTK7, PTPN1, PTPN13, PTPRM, PTPRN2, PUS7L, QPRT, RAP2B, RARRES2, RFX2, RMDN3, RNF113A, RNF141, ROBO2, SDC4, SETD6, SLC16A9, SLC25A32, SLC27A3, SLC35B2, SMO, SNX24, SPAG16, SYTL2, TCTN1, TMEM98, TSPAN3, TSPOAP1, TTC3, TUSC3, VRK3, ZDHHC14, ZNF595
Column: NIHMS2120075-supplement-8.xlsx-module8-gene_short_name

Paper: PMC12587490 (part 3 of 3)
